Paper: PMC9033352
Gene lists read by software from the paper's tables and supplementary files (Rummagene). Names were converted to human gene symbols, whatever the organism studied; row order is not kept.

Column: BMRI2022-4895611.nxml--Regulation
Caption: CNTN1MYOCDCNTN4FHL5DPP4IBSPCASQ2FABP4
Genes (7): MYOCD, DPP4, CNTN1, IBSP, FHL5, CASQ2, CNTN4

Column: BMRI2022-4895611.nxml--mRNA
Caption: CNTN1MYOCDCNTN4FHL5DPP4IBSPCASQ2FABP4
Genes (8): CNTN4, FABP4, FHL5, IBSP, MYOCD, CNTN1, DPP4, CASQ2
